Paper: PMC11736607
Source: Rummagene, which extracts columns of genes from supplementary tables. Genes are given as human symbols even where the study used another organism, and not in the table's order.

Column: tlcr-13-12-3407-supplementary.pdf-1-Symbol
Genes (33): NOTCH2 TEAD1 E2F1 CCND1 CCND3 CCND2 NOTCH4 TEAD3 NOTCH1 MYC CDK2 CDK6 HES3 HES2 HEY1 TEAD4 CCNE1 NOTCH3 YAP1 MYCL HEYL HES5 EP300 KAT2B E2F3 HES1 CDK4 CREBBP HEY2 TEAD2 HES4 MYCN WWTR1

Column: tlcr-13-12-3407-supplementary.pdf-1-Unnamed_0
Genes (32): APH1B THBS2 NCSTN MAML3 PSENEN ADAM10 RFNG DTX1 RBPJ FHL1 APH1A MFAP5 DTX4 ADAM17 MAML1 DTX3 JAG2 DTX3L DTX2 MFNG CNTN1 DLK1 DLL4 PSEN1 DLL1 MFAP2 DNER MAML2 RBPJL JAG1 SNW1 DLL3

Column: tlcr-13-12-3407-supplementary.pdf-2-Symbol
Genes (20): RHEB RPS6 PIK3CB AKT1S1 RPS6KB1 TGFBR1 AKT1 PIK3R2 PDK1 INPP4B AKT2 EIF4EBP1 MTOR MAPKAP1 MLST8 AKT3 PIK3CA RICTOR RPTOR STK11

Column: tlcr-13-12-3407-supplementary.pdf-2-Symbol_1
Genes (20): SFRP4 FRAT1 DKK2 FRAT2 WIF1 SFRP2 DKK1 CTNNB1 DVL3 TCF7L1 DKK4 DVL2 NDP ZNRF3 SFRP1 SOST PORCN DVL1 DKK3 SFRP5

Column: tlcr-13-12-3407-supplementary.pdf-3-SMAD2
Genes (10): LZTR1 LEF1 TP53 LGR4 LGR5 SMAD4 ATM RPS6KA3 SMAD3 CHEK2

Column: tlcr-13-12-3407-supplementary.pdf-3-ABL1
Genes (10): ERBB3 FGFR2 MET ERBB2 PDGFRA ERBB4 FGFR3 EGFR FGFR1 PDGFRB

Column: tlcr-13-12-3407-supplementary.pdf-4-Symbol
Genes (32): HRAS ARAF SHC4 IRS1 SOS2 SHC2 IGF1R NTRK1 BRAF INSRR MAPK1 KIT NRAS INSR NTRK3 SOS1 MAP2K2 FLT3 NTRK2 GRB2 SHC1 RAC1 RIT1 SHC3 FGFR4 RET RAF1 PTPN11 ROS1 ALK MAP2K1 KRAS

Column: tlcr-13-12-3407-supplementary.pdf-4-Symbol_1
Genes (32): PTPN14 RAPGEF1 LATS1 RAPGEF2 SPRED2 CDKN1A MOB1A STK3 CDKN2B FNTA SPRED1 SPRED3 KSR2 RASGRP3 SHOC2 CDKN2A JAK2 NF2 CDKN1B RASGRF1 FNTB SAV1 KSR1 RASGRP4 MOB1B CDKN2C RB1 RASGRF2 IRS2 WWC1 STK4 LATS2

Column: tlcr-13-12-3407-supplementary.pdf-5-Symbol
Genes (33): MNT NRARP CSNK1E CRB3 CNTN6 ITCH CSNK1D MXD1 CRB1 FAT1 TAOK3 MGA FAT3 KDM5A SCRIB FAT2 WTIP HIPK2 AJUBA FBXW7 HMCN1 ARRDC1 DCHS2 CRB2 LLGL2 MXD4 SPEN FAT4 LIMD1 LLGL1 MXD3 MXI1 DCHS1

Column: tlcr-13-12-3407-supplementary.pdf-5-Symbol_1
Genes (34): DEPDC5 RASA1 ICMT NF1 CTBP2 ERRFI1 CIRSR HDAC2 RCE1 PIK3R1 MRAS CBLC SKP1 HDAC1 NCOR2 PPP2R1A CTBP1 NUMB CBLB NPRL2 DEPTOR CBL PIK3R3 TSC1 RBX1 SAP30 CUL3 CUL1 KEAP1 TSC2 NUMBL PTEN NPRL3 NCOR1

Column: tlcr-13-12-3407-supplementary.pdf-6-Symbol
Genes (34): RASA3 TLE3 FZD6 TLE1 PEA15 FZD1 PIN1 FZD2 MDM4 FZD4 CHD8 RASAL1 RSPO1 PPP1CA RASA2 SCRIB PLXNB1 FZD5 DAB2IP LRP5 ARHGAP35 MAPK3 FZD8 FZD10 TLE2 RASAL2 RASAL3 FZD3 PEBP1 FZD7 MDM2 LRP6 TLE4 ERF

Column: tlcr-13-12-3407-supplementary.pdf-6-Symbol_1
Genes (24): WNT2 WNT1 WNT5A WNT9B WNT8A WNT7B CHD4 WNT6 WNT5B AMER1 GSK3B FZD9 APC WNT10B AXIN1 WNT4 WNT16 WNT11 WNT7A WNT3A WNT8B AXIN2 WNT9A WNT10A
